Paper: PMC7849364 (part 2 of 2)
Source: Rummagene, which extracts columns of genes from supplementary tables. Genes are given as human symbols even where the study used another organism, and not in the table's order.

Column: supp_gad.342378.120_Supplemental_Table_S5-S6.xlsx-Table_S5-Table_S5-S6_Differentially_expressed_DE_genes_following_SIX3kd_in_the_adult_b_cell_p_0_05
Caption: Supplemental Material
Genes (255): ACOT7, ACTA2, ACTN2, ADAMTS7, ADCY5, ADGRG3, AGTRAP, ANGPT2, ANKRD55, ARHGAP18, ARL14, ATG9B, ATP6V1B1, AUH, B4GALT5, BACE1, BEND4, BOLA2, BORA, BORCS6, BRCA2, BSND, BST2, BTBD17, C11orf98, C19orf38, C1QTNF9B, CALCB, CATSPERE, CAVIN3, CAVIN4, CBR1, CCDC51, CD300A, CDC37L1, CDH13, CDR2L, CEACAM6, CENPA, CENPH, CHRNB4, CHST1, CLBA1, CLDN1, CLDN2, CLN8, COL10A1, CRELD2, CRYAB, CWC15, CWF19L1, DALRD3, DBNDD1, DCLRE1C, DDX55, DEDD, DNAH9, DNAJC17, DTL, EBP, EFNB2, EIF5, EIPR1, ESYT3, FANCB, FAT3, FBXW9, FEN1, FIGNL1, FOSL1, FST, FTL, FXYD6, GAS2L3, GATD3, GCAT, GDF15, GEMIN5, GFM2, GLT8D2, GPC2, GPR142, GRIN2C, GXYLT1, H2AC18, HAPLN3, HARS1, HCLS1, HINFP, HMBS, HMGN4, HRH1, HSD11B1L, HSPA2, HYPK, IDI1, IER3IP1, IER5, IFI44, IFI6, IFIT1, IFIT2, IFNB1, IL33, IQCB1, IRAK3, ISG15, ISG20, ITGA2, IWS1, KATNB1, KIF13B, KIF14, KIF22, KLF14, KLHL13, KLHL35, KRT6B, KRT7, L3MBTL2, LIN37, LRRC3, LRRC45, LRRC8A, LRRTM1, LY6E, MAB21L4, MAMDC2, MFSD6L, MMP10, MMP17, MPV17L2, MRPL37, MRPL39, MRPS12, MSANTD3, MX1, MX2, NAGPA, NUDT11, NXT1, OAS1, OAS2, ODAD3, OR5AU1, ORAI1, OTUB2, OVGP1, PAQR4, PEX10, PGF, PHF7, PILRA, PKP2, PLCD1, PLEK2, PLEKHG5, PLPP2, PLPP3, PLXNA4, PNP, POLD3, POLE3, POLR1G, PPIH, PPP2R5A, PRADC1, PROCR, PRRX2, PSAT1, PTAFR, PUS1, QTGAL, RAD18, RAD21, RAD51C, RADIL, RBM15, RBM4B, RFC5, RMDN3, RNASE1, RNASEH2A, RNF4, RPGR, RRAD, RRM2B, RSAD2, SFRP4, SGK1, SGTA, SH2B3, SHCBP1, SIX3, SLC13A3, SLC28A1, SLC38A12, SLC39A7, SLC6A20, SMPD2, SNORC, SPHK1, SPTLC2, SRA1, STAC, STMN1, STOM, SUPV3L1, SVOP, SWI5, SYNDIG1, TAF5, TEDC1, THOC5, THOP1, TINAGL1, TM7SF3, TMEM38A, TMEM97, TNFRSF10A, TOR2A, TPST2, TPX2, TREX1, TRIM34, TRIM73, TRMT10C, TRUB2, TUBB3, UFSP2, UPP1, USP18, UTP11, WWP2, ZDHHC3, ZDHHC4, ZFP92, ZIK1, ZNF100, ZNF296, ZNF3, ZNF343, ZNF396, ZNF416, ZNF443, ZNF547, ZNF555, ZNF556, ZNF557, ZNF57, ZNF668, ZNF677, ZNF77, ZNF829, ZSCAN22

Column: supp_gad.342378.120_Supplemental_Table_S5-S6.xlsx-Table_S6-Table_S6_Genes_upregulated_in_the_adult_b_cell_post_SIX3kd_p_0_05
Caption: Supplemental Material
Genes (368): A1CF, ABCB10, ACAP3, ACCS, ACSL6, ACTRT3, ADCY9, ADD3, ADGRD1, ADORA2A, AHDC1, AHNAK, AHRR, AKAP11, AKAP12, AMH, AMIGO1, AMIGO3, ANGPTL1, ANKRD27, ANKRD40, ANO6, ANTXR2, ANXA1, APCDD1, ARFGEF3, ARHGAP44, ARHGEF10, ARL8A, ASPDH, ATG9A, ATP1A3, ATP2A3, B4GALNT3, B4GALNT4, BCAT1, BCL6, BCL7A, BEGAIN, BRAF, BRINP1, C1S, C2CD4A, C4B, CACNA1H, CAMK2N1, CAMKK1, CANT1, CAPN13, CCDC80, CCDC85C, CCL20, CCN1, CCNG2, CD151, CD248, CD302, CDK5R1, CDK5R2, CELF3, CHRNB2, CIC, CNIH2, CNN2, CNOT3, CNOT6, COL27A1, COL6A1, COLEC12, COLGALT1, CTC1, CTPS2, CTXND1, CXCL5, D2HGDH, DAPK1, DCHS1, DENND4B, DGKD, DGKH, DHX37, DISP3, DMAC1, DMD, DMTN, DOCK8, DOK5, DOT1L, DPP4, DPT, DUSP2, EBF4, EHD2, EIF2S3, EIF4G3, ELF4, EML2, EML6, EPAS1, EPB41L5, EPN1, ESYT2, EVI2B, EXOC2, FAM110C, FAM171A2, FAM219A, FBF1, FBLN1, FBRSL1, FBXO41, FER, FFAR4, FGF7, FKBP8, FKRP, FOXP4, FSTL1, FUT9, GABRE, GAREM1, GATA6, GDNF, GFPT2, GHRL, GK5, GLIS2, GNA15, GPRASP1, GRAMD4, GREM2, GRINA, GRM4, HAP1, HAS1, HGD, HGH1, HILPDA, HIPK2, HK2, HMGB3, HS1BP3, HS3ST3B1, HS6ST3, HSFX1, HYCC1, IER5L, IMPACT, INHBA, INPPL1, INSM1, INSR, INSYN1, INTS1, IQGAP2, IRF2BPL, IRGQ, ITGA11, ITM2C, ITPR1, ITPR3, KCNA5, KCNB2, KCND3, KCNH2, KCNMB2, KCTD12, KHSRP, KIAA0930, KLF7, KLHL29, LAMC2, LENG8, LHX4, LIN9, LMTK1, LNX2, LRP1, LRRC15, LRRC75A, LUZP2, LYZ, LZTR1, MAFA, MARS2, MAST1, MAX, MBOAT4, MCF2L2, MEF2A, MIDEAS, MIER2, MMP2, MMP24OS, MNT, MOB3B, MRC2, MT1G, MTCL1, MVB12B, MXRA8, MYC, MYEF2, MYO1A, NACAD, NCAPG2, NCKAP5, NCOA3, NDRG1, NDST2, NEB, NFIB, NHERF2, NPAS4, NPIPB12, NPNT, NT5E, NTN1, NUDT12, OBSL1, OLFM2, OLIG1, PACSIN2, PAPPA, PARVB, PATZ1, PAXIP1, PBX2, PCDHA7, PCDHA8, PCDHB4, PCDHGB1, PCDHGB3, PCGF2, PDGFRB, PDK2, PFKP, PHF12, PHLDB1, PIGR, PIK3R2, PITPNM1, PLBD2, PLCH2, PLXDC2, PLXNA1, PPDPF, PPIP5K1, PRKCE, PRKX, PTK7, PTPN12, PTPRH, PTPRS, QKI, RAP1GAP, RAP1GAP2, RASGRF2, RASSF5, RAVER1, REEP2, REG4, RFNG, RGS11, RHOB, RIPOR1, RNF182, RNF38, RSAD1, RTN2, RUNX2, RYBP, SBNO2, SCAMP4, SCD5, SERPING1, SF3A2, SGSH, SH3GL1, SH3GLB2, SHC2, SHROOM1, SIX5, SLC16A11, SLC1A5, SLC40A1, SLC44A2, SLC7A2, SLC7A8, SLFNL1, SLIT1, SMAD2, SMIM32, SNCB, SNPH, SOX8, SPEG, SPIRE2, SPTBN2, SPTSSA, SSH1, ST3GAL4, STAT4, STC2, STK39, STKLD1, STXBP5, STYX, SUCNR1, SYT7, TBC1D2B, TEX261, TGFB1, TGFBI, THBS1, THBS2, TICAM1, TJP2, TK2, TLCD3A, TLE2, TLE3, TM9SF4, TMEM132A, TMEM181, TMEM236, TMEM237, TMEM268, TMEM63B, TMEM63C, TMPRSS2, TMTC1, TNFAIP3, TNRC18, TNS1, TPBGL, TPK1, TRIQK, TRPM3, TSKU, TSPOAP1, UPF1, USP13, VASN, VEGFA, VIT, VNN1, VWA1, WDR81, WDR89, WIZ, ZBED8, ZBTB14, ZBTB22, ZDHHC2, ZDHHC23, ZDHHC8, ZFAND3, ZFYVE28, ZMYND11, ZNF316, ZNF335, ZNF341, ZNF579, ZNF582, ZNF598, ZNF608, ZSWIM4

Column: supp_gad.342378.120_Supplemental_Table_S4_.xlsx-Hoja1-Table_S4-_SIX2-associated_genes_identified_by_CUT_RUN_overlapping_with_differential_expression_by_SIX2_knockdown
Caption: Supplemental Material
Genes (430): AASDHPPT, ABHD5, ACTR5, ADIPOR2, AEN, AFG2B, AGPS, ANAPC1, ANKRD40, AOC3, APH1B, ARHGEF37, ARK2N, ARL14, ARL4A, ARL5B, ARRDC4, ARSK, ASB1, ASB15, ASPM, ATAD5, ATF7IP, ATG14, ATL2, ATXN7, B3GALNT2, B3GNT5, BAAT, BAZ1A, BBC3, BRCA2, BTLA, C1QTNF9, C21orf91, CABYR, CAPN15, CBLL1, CBX4, CCDC13, CCDC134, CCL2, CCL20, CCNA2, CCNB1IP1, CCNB2, CCNL1, CCNT2, CCNYL1, CCSAP, CD164, CD300A, CD300LB, CD79A, CDC25A, CDC45, CDCA7L, CDKL4, CDKN2AIP, CDR2L, CEBPB, CEP76, CEP85, CETP, CFAP91, CHAC1, CHD2, CHKA, CITED2, CLDN14, CLPB, CLSPN, CLUH, CNOT4, CNTF, COG3, CPEB1, CPEB2, CPSF6, CPT1A, CSGALNACT2, CTH, CTNS, CXCL1, CXCL2, CXCL6, CYB5R4, DAPP1, DCAF17, DDIT3, DDX18, DDX20, DNAH11, DNAH7, DSCC1, DUSP5, DYRK1A, E2F7, EDEM1, EIF2AK3, ENO4, ERBB4, ERI1, ESAM, ESPL1, ETF1, ETS1, FANCA, FAS, FBXL19, FBXW11, FGF13, FICD, FRS2, FRZB, FST, FZD6, G2E3, GADD45A, GADD45B, GAS2L3, GATAD2A, GBP2, GCFC2, GDNF, GID4, GINS1, GLRX3, GPC5, GPR142, GRPEL2, GRWD1, GSKIP, H2BC11, H4C8, HAPSTR1, HBEGF, HERC5, HMGCR, HMOX1, HRK, HSPBAP1, IFFO2, IFI44L, IFIT3, IL17B, ING2, INSIG1, IRF2BP1, ISG20, ISG20L2, ITCH, ITGA2B, KBTBD8, KCNJ2, KDM2B, KDM6A, KIF18A, KIF20B, KIF24, KLF15, KLF3, KLF4, KLHL18, KLHL28, KPNA1, LACTB, LAMB4, LAT, LEAP2, LEPR, LGALSL, LIN52, LONRF3, LRRC37B, LRRC39, LRRC66, LRRN3, LSM14B, LSMEM1, LYAR, LYPD1, MAB21L3, MAD2L1BP, MADCAM1, MAP3K7CL, MAP3K8, MAX, MCEE, MCL1, MDM2, MEF2D, METTL2B, METTL6, MGME1, MICALL2, MID1IP1, MIER1, MIPEP, MIS12, MKLN1, MMP14, MMS22L, MND1, MOCOS, MRAS, MTF1, MTPAP, MYO1A, NAA30, NEB, NETO2, NFATC2IP, NFATC3, NFKB2, NFKBIA, NLRC4, NPIPB15, NPIPB9, NR1D1, NR4A2, NR6A1, NRAS, NRF1, NSMCE2, NUFIP1, NUFIP2, NUP50, NUS1, NUSAP1, NXPH4, OBI1, OGFOD2, OLFML3, ORC6, OSBPL11, OSGIN2, OVGP1, PAK1IP1, PALB2, PANX1, PATL1, PCGF5, PCGF6, PDE7B, PDPR, PEA15, PELP1, PEX5, PHF19, PHLDA1, PHLDA3, PIM2, PIP5K1A, PISD, PKD1L1, PLAA, PLAGL2, PML, PNO1, POLE4, POLR1E, POLR3D, POSTN, POU3F1, PPIF, PPP1R12A, PPP1R8, PPP3R1, PRDM15, PRDM4, PRG4, PRKAB1, PRRC1, PSAT1, PTCH2, PTGFR, PTGS2, R3HCC1L, RAB11FIP5, RALA, RAP2C, RASGRP3, RASL10A, RASSF3, RBAK, RBBP6, RBCK1, RBM15, RBM18, RBMXL1, RCC1, RCC2, RCHY1, RCL1, RET, RFX7, RGMA, RGPD8, RHBDD3, RIMKLB, RIPK2, RLF, RMI2, RNF138, RNF38, RPP25, RPS6KA1, RRAGC, RRM2B, RRP12, SACK1D, SCYL2, SEL1L, SENP5, SETDB2, SETX, SGMS2, SIAH2, SLC17A8, SLC22A1, SLC25A19, SLC26A7, SLC30A1, SLC35G5, SLC36A1, SLC38A2, SLC41A2, SLC7A1, SLC7A11, SMIM13, SMNDC1, SNAI1, SNX16, SNX30, SNX8, SOD2, SOST, SPAG5, SPC24, SPCS3, SPNS1, SRF, SRSF3, STAM2, STARD4, STK17B, STRN, STX6, SYVN1, TAPT1, TARS1, TBC1D10A, TBX19, TCEANC2, TGS1, THAP2, THOC5, THUMPD2, TIAM2, TIMM44, TIPARP, TMC6, TMEM115, TMEM39A, TMEM79, TMPO, TMTC3, TNFRSF10B, TNFRSF10C, TNFRSF10D, TNFSF13B, TOB1, TOP3A, TOPBP1, TP53, TPX2, TRAIP, TREX1, TXNIP, TYRP1, UBXN2B, URB1, USH2A, USP15, USP31, USP42, UTP15, VMA21, VPS18, VPS37B, WDR43, WDR62, WWTR1, YTHDF3, ZBTB24, ZC3H12C, ZCCHC3, ZFYVE26, ZKSCAN5, ZNF121, ZNF165, ZNF200, ZNF267, ZNF296, ZNF354A, ZNF420, ZNF430, ZNF460, ZNF461, ZNF474, ZNF510, ZNF527, ZNF547, ZNF57, ZNF594, ZNF596, ZNF599, ZNF622, ZNF699, ZNF749, ZNF77, ZNF787, ZNF79, ZNF835, ZNF845, ZNF850, ZNFX1, ZSCAN12, ZXDB

Column: supp_gad.342378.120_Supplemental_Table_S4_.xlsx-Hoja1-Unnamed_1
Caption: Supplemental Material
Genes (753): A1CF, AACS, ABCA2, ABCA3, ABCC4, ABCC5, ACOT7, ACOXL, ACTG1, ACTN1, ADAMTS2, ADAMTSL2, ADCY1, ADCYAP1, AGT, ALDH1A1, ALDH2, ALMS1, ALOX5, AMZ1, ANGPTL4, ANKH, ANKRD37, ANKRD6, ANP32A, ANXA6, APBA1, APCDD1L, APMAP, APPL2, ARHGAP32, ARHGEF10L, ARL15, ARL4D, ARNT2, ARSD, ASB13, ASB9, ASCL1, ASRGL1, ATG16L2, ATL1, ATP11A, ATP1A1, ATP2A3, ATP2B4, ATP6V0E2, ATP8A1, B3GNT3, B4GALNT3, BAALC, BACE2, BCAM, BCR, BDKRB2, BMP1, BNIP3, BOC, BRINP1, BTN3A3, C1QL1, C2CD2, C7orf25, CABLES1, CABP7, CACNA1A, CACNA1C, CACNA1D, CACNA1H, CACNA2D2, CACNB3, CACNG4, CADPS, CAMK1D, CAMK2B, CAMK2N1, CAP2, CAPN13, CAPN3, CARD11, CASR, CASZ1, CAT, CBLN4, CBX7, CCDC167, CCDC85C, CCDC92, CCND2, CD46, CD5, CDH1, CDH22, CDH6, CDK2AP1, CDKN1A, CDKN1C, CELF4, CEP68, CERCAM, CERK, CFI, CFTR, CGNL1, CHD1L, CHDH, CHGA, CHGB, CHRM3, CHST4, CLDN3, CLMN, CMIP, CMTM4, CMTM8, CNKSR2, CNTNAP3, COG2, COL27A1, COL6A1, COMMD10, COMMD7, CORO2B, CPB1, CPE, CPLX1, CPLX2, CPNE4, CPQ, CRMP1, CROCC, CRYL1, CRYZ, CSNK1E, CSRP1, CTNND2, CTSB, CTSO, CTSV, CUX1, CXCR4, CYB5A, CYFIP2, CYS1, CYTH1, DACH2, DAP, DBI, DCX, DDC, DEPTOR, DGCR2, DHRS2, DHRS7, DIAPH2, DIP2C, DIRAS3, DLGAP4, DLK1, DNAH3, DNAH5, DNPH1, DOCK1, DOCK9, DOK4, DPH6, DPP6, DPYSL2, DPYSL3, DSCAML1, DSP, DTD1, DYNLT3, DZIP1L, EDN3, EFR3B, EGFL7, EGR1, EHBP1, EHF, EIF3H, ELF3, ELFN2, EMB, EMC10, ENGASE, ENPP5, ENTPD1, ENTPD3, ENTPD6, ENTREP1, EPB41L1, EPB41L4B, ESRRG, EVL, EXPH5, FA2H, FAM131C, FAM171A1, FAM20C, FAM3B, FARP1, FBLN1, FBLN7, FBP1, FBXO17, FBXO2, FFAR2, FFAR4, FGF12, FGF14, FGFR1, FGGY, FJX1, FKTN, FNBP1L, FRRS1L, FRY, FSTL4, FXN, FXYD3, GAA, GABARAPL2, GABRA2, GALNT10, GALNT11, GALNT12, GALNT14, GALNT18, GAMT, GATA4, GBE1, GC, GCG, GCGR, GCH1, GCSH, GDA, GGACT, GHDC, GLRX, GLT8D2, GNB5, GNG10, GNG7, GOLGA8B, GOLPH3, GPLD1, GPR143, GPR148, GRAMD1A, GREM1, GREM2, GRHPR, GRIA2, GRIA3, GRIK2, GRM1, GTF2I, GUK1, H1-4, H3-3A, HAP1, HDHD2, HECTD1, HHAT, HHATL, HIBADH, HILPDA, HIPK2, HIVEP3, HLCS, HMGN2, HMGN3, HOOK2, HOPX, HPN, HPRT1, HS6ST3, HSPA12A, HTR1F, HYDIN, IAPP, ICA1, IDH2, IDNK, IDS, IGF1R, IGFBP2, IGFBP3, IGFBP5, IGFBP7, IGIP, IGSF1, IGSF21, IL10RA, IL20RA, IMPA2, IQSEC1, IQSEC3, IRX3, ISYNA1, ITFG2, ITGA6, ITM2C, ITPR3, JAKMIP3, JUP, KAT6B, KBTBD11, KCNA5, KCND3, KCNIP2, KCNJ6, KCNK1, KCNK16, KCNK17, KCNK3, KCNMA1, KCNMB2, KIAA1549, KIF12, KIF26B, KIRREL3, KLF12, KLHL23, KLHL27, KLHL29, LBP, LIMCH1, LINGO2, LLGL2, LMAN2L, LMO1, LOXL4, LPCAT1, LPP, LRFN2, LRIG1, LRP1, LRRN1, MACF1, MAFB, MAGED2, MAGI1, MAGI2, MALL, MAN1C1, MAP1LC3A, MAP3K15, MAP3K5, MAP6, MAPK10, MAPK4, MARVELD3, MAST1, MATN2, MBP, MCF2L, MCTP2, MDH1B, MDH2, ME3, MEAF6, MEGF9, MEIS1, MGAT4C, MICAL3, MICU2, MIMS2, MLLT6, MLXIPL, MPP2, MPPE1, MRAP2, MROH7, MRPS27, MRPS35, MS4A8, MSN, MSRB2, MT1E, MT1X, MTA3, MTMR11, MTNAP1, MXRA7, MYH10, MYH14, MYH9, MYL6, MYO15B, MYO1D, MYO5B, MYO5C, MYO6, MYO7A, MYT1L, NANOS1, NAPEPLD, NAV1, NCAM1, NCKAP5, NDRG1, NECAB1, NELL2, NEURL1, NEUROD1, NFAM1, NFASC, NFIC, NFKBID, NINL, NIPSNAP3A, NLRP1, NOMO1, NOXA1, NPAS2, NPEPL1, NRCAM, NUP210, NYNRIN, OBSL1, OCRL, OLFM1, OLIG3, OMA1, P2RX2, PACRG, PACSIN1, PALM2AKAP2, PAM, PAPSS2, PAQR8, PAX6, PBLD, PBX1, PCBD1, PCDH20, PCGF3, PCP4, PCSK2, PCSK6, PDE8B, PDE9A, PDGFA, PDGFD, PDXP, PEBP1, PEX11B, PEX2, PFKP, PFN2, PGAP4, PGK1, PHACTR2, PHLDB2, PI4KA, PICK1, PITPNC1, PKDCC, PLCB1, PLCB4, PLCE1, PLCH1, PLCL1, PLEKHA2, PLEKHA5, PLEKHG6, PLEKHH1, PLOD2, PLXDC1, PLXDC2, PLXND1, PMVK, PNMA2, PNPLA4, POLR2J2, POP4, PPP1R9A, PPP2R2C, PRDX4, PRKAG2, PROC, PRODH, PRPS2, PRSS22, PRSS23, PRUNE2, PSD4, PTGDR2, PTK2B, PTK7, PTP4A3, PTPN3, PTPRD, PTPRF, PTPRN, PTPRN2, PTPRS, PTPRT, PXK, QDPR, QPCT, QSOX1, RAB11B, RAB17, RAB20, RAB31, RAB3B, RAB3IP, RAB4B, RABL3, RAD21, RALGPS1, RAP1GAP, RAP1GAP2, RAPGEF5, RASGRF1, RASSF2, RBPMS, RCAN3, RDX, REEP1, RFPL2, RFTN1, RGS11, RGS2, RHOU, RIMBP2, RIN2, RNF186, RNF212, RNF214, ROR1, ROR2, RPH3AL, RPL3, RPS6, RSAD1, RTN1, RUFY3, RWDD3, RYR2, S100B, SARDH, SASH1, SCAMP1, SCAPER, SCARB1, SCD5, SCG5, SCN1B, SCN8A, SCNN1A, SCP2, SDK1, SDK2, SEC11C, SEMA3E, SEMA4B, SEMA5A, SERGEF, SERP2, SERPINE2, SERPINH1, SERTM1, SETBP1, SETD7, SFT2D3, SFTPD, SFXN4, SGSM1, SGSM3, SH3PXD2A, SH3YL1, SHC3, SHISA4, SHISA6, SHROOM1, SHROOM2, SIAE, SIL1, SIX2, SLC12A8, SLC16A12, SLC25A12, SLC25A27, SLC25A29, SLC27A6, SLC35D3, SLC35F3, SLC44A3, SLC4A3, SLC4A4, SLC4A8, SLC5A1, SLC66A3, SLC75A1, SLC7A4, SLCO3A1, SLCO5A1, SLIT1, SMAD9, SMARCA2, SMARCD3, SMCO4, SMOC1, SMPDL3A, SMPDL3B, SNAP25, SNTA1, SNTG2, SNX29, SORBS2, SORL1, SOX4, SPATA13, SPIDR, SRC, SRGAP3, SRI, SRP14, SRP9, SSX2IP, ST14, ST6GALNAC5, ST6GALNAC6, ST8SIA3, STEAP2, STEAP3, STK33, STMN2, STS, STX2, STXBP1, STXBP6, STYXL1, SULF1, SULF2, SULT4A1, SUN1, SUSD4, SVOP, SYNE2, SYNE4, SYT16, SYT17, SYT7, TBC1D22A, TBC1D4, TBC1D8, TCF7L2, TECR, TENM1, TFCP2L1, TGM2, TIAM1, TM4SF4, TMCC1, TMEM131, TMEM132A, TMEM132B, TMEM132D, TMEM150C, TMEM158, TMEM163, TMEM17, TMEM176A, TMEM179, TMEM184A, TMEM184B, TMEM237, TMEM255A, TMEM37, TMEM47, TMEM54, TMEM59, TMEM61, TMEM74B, TMEM9, TMOD1, TMSB4X, TMTC4, TMX4, TNR, TNS1, TOX3, TP53I11, TPCN1, TPD52, TPM1, TPM4, TRAP1, TRERF1, TRIB2, TRIM2, TRO, TRPM3, TRPM4, TSHZ2, TSKU, TSPAN1, TSPAN13, TSPAN7, TTC7B, TTLL6, TTR, TUBA1A, TUBA8, TUSC3, TXNDC5, TYW3, UCHL1, ULK2, UNC13A, UNC5A, UNC5B, UNC5CL, UNC5D, UNC80, UNK, UQCC2, UROS, USP43, VAT1L, VCAN, VLDLR, VPS13A, WDR1, WDR18, WDR45B, WFS1, WNT4, WSB1, WSCD1, WSCD2, WWC1, WWC3, XDH, XKR4, YWHAH, ZBTB20, ZC2HC1A, ZDHHC22, ZFYVE28, ZKSCAN1, ZNF135, ZNF320, ZNF362, ZNF609, ZNF652, ZNF827
